Paper: PMC13507811
Gene lists read by software from the paper's tables and supplementary files (Rummagene). Names were converted to human gene symbols, whatever the organism studied; row order is not kept.

Column: v1.xml-Table_15-Ligand
Genes (5): THBS1, SERPING1, TIMP1, C1QB, CFD

Column: v1.xml-Table_15-Receptor
Genes (5): C1S, C3, FN1, LRP1, MMP2
